Paper: PMC7476571
Source: Rummagene, which extracts columns of genes from supplementary tables. Genes are given as human symbols even where the study used another organism, and not in the table's order.

Column: v1.xml-Table_1-Target
Genes (5): RIGI, NMI, STAT1, PDLIM7, IRF1
